Source: Rummagene, which extracts columns of genes from supplementary tables. Genes are given as human symbols even where the study used another organism, and not in the table's order.

Genes (341): A2M, ABHD2, ABHD5, ACKR1, ACVR1C, ACVRL1, ADA, ADGRF1, AGR2, AJUBA, AK1, AKAP7, AKR1C1, AKR1C4, AKR7A3, ALDH1A1, ALDH1A2, ALDH1A3, ALDH1L2, ANK2, ANKRD29, ANXA3, ANXA9, APOBEC3H, APOE, AQP11, ARHGEF3, ARID5B, ARVCF, ASAH2, ASS1, B3GNT3, BAX, BBS5, BCAS4, BCAT1, BMP7, BNC2, BTG3, BTNL3, C3AR1, C7, CAT, CCDC34, CCL19, CCL2, CCL20, CCL21, CCL3, CCL4L1, CCN2, CCNB1IP1, CCND1, CCNE1, CCNO, CD1D, CD244, CD44, CD83, CD9, CDCA7, CDKN1A, CH25H, CHP2, CIDEB, CIDEC, CIRBP, CLN8, CLTRN, CNDP1, COL12A1, COL14A1, COL6A3, CP, CPXM1, CRY1, CRYGC, CST6, CTPS1, CTRB1, CTSE, CTSK, CXCL1, CXCL10, CXCL11, CXCL2, CXCL3, CXCR5, CYB5A, CYBRD1, CYP1A1, CYP2D6, CYYR1, DAB2, DDB2, DECR1, DENND5B, DGKD, DMRTC1, DNAJB7, DNASE2B, DNLZ, DRAM1, DYNC1I1, E2F5, E2F7, ECI1, EDA2R, EDC3, EGR1, EGR2, EHHADH, ELOVL7, EPHB3, ESRRG, ETV4, EVA1A, FABP1, FABP6, FAM110B, FAM13B, FAM162A, FAM169A, FAS, FCGR2B, FGF2, FGFBP1, FILIP1, FN1, FOXP2, FUT2, FXYD3, GATA4, GDF15, GEM, GFRA1, GHRL, GIP, GJB3, GNAO1, GOLT1A, GOSR2, GPR176, GPX2, GRB10, GREM1, GREM2, GSTA1, GSTZ1, HAND1, HAND2, HAPLN3, HBA2, HBB, HBG2, HECTD2, HMGN3, HMOX1, HOPX, HOXB8, HPDL, HSPA4L, HSPB8, IDH1, IER3, IFI16, IFITM1, IFITM3, IGFBP4, IL9R, INPP5J, IRF6, ISG20, ITM2B, JAKMIP2, KCNIP3, KCNJ2, KCNMA1, KIF2B, KIF9, KLK3, KMO, KRT18, KRTAP3-1, LARGE2, LCN15, LCN2, LDHB, LHFPL7, LIPC, LRATD1, LRP1, LRP4, LY6H, LYAR, LYPD8, MAB21L1, MANSC1, MAP1A, MCOLN3, MDM2, ME1, MGST2, MMP12, MMP2, MOXD1, MT1E, MT1X, MT2A, MT4, MYH2, MZB1, NDN, NDST4, NEDD4, NELL1, NOL6, ONECUT2, OR51G2, PACSIN3, PAPPA, PCDH9, PCDHB16, PCK2, PDE6A, PDLIM4, PHEX, PHLDB2, PIGR, PKD2L2, PLA2G7, PLAU, PLD1, PLEKHG2, PLK2, PLTP, PON3, POSTN, PRMT6, PROC, PROS1, PSD2, PTGS1, PTGS2, PTPRZ1, PXMP2, PYY, RAB30, RASSF4, RBMS2, RBP2, RCN1, RECK, RGMA, RNF186, ROGDI, RPA1, RPF2, RPS27L, RRAD, RTN1, S100A8, S100G, SCTR, SDC3, SEC31B, SERPINA1, SERPINA2, SERPINB11, SERPINB5, SERPINE1, SERPINE2, SERPING1, SH2D4A, SHISA3, SHMT1, SLC10A2, SLC12A2, SLC12A4, SLC16A10, SLC16A9, SLC26A2, SLC30A10, SLC38A1, SLC39A4, SLC5A11, SLC6A20, SLC6A8, SLC9A2, SMPD3, SNAI1, SOX11, SP140, SRD5A1, ST6GAL1, STEAP1, STEAP4, SUCLG2, SULF2, SULT2A1, SV2B, TAGLN3, TCEA3, TESC, TFPI, THAP5, THBS1, TIMP1, TKFC, TMCO4, TMEM252, TMEM47, TMEM65, TNFAIP6, TNFRSF10A, TNFRSF11B, TNN, TPM2, TPST1, TREH, TREM1, TRIM22, TRIM36, TRPC3, TUSC3, TWIST1, TYMS, UNC93A, VCAM1, VCAN, VIL1, VIP, VLDLR, WDR4, WDR77, WIF1, WIPF3, WLS, ZMAT3, ZNF235, ZNF597
Column: 12864_2015_2168_MOESM1_ESM.xls-Jejunum_6_7Gy_4d_vs_control-Unnamed_11

Genes (240): ADA, ADGRF1, AK4, AKAP3, ANKRD28, ANKRD29, ANKRD44, ANLN, APOBEC3D, APOH, ASB5, ASCL4, ASPM, ATF3, AURKA, BAALC, BANK1, BMP3, BMP7, C8B, CARTPT, CASS4, CBLN3, CCDC34, CCL8, CCNB1, CCNB1IP1, CCR10, CCR7, CD244, CDC25C, CDK1, CDO1, CDR2, CENPE, CENPK, CENPM, CENPP, CEP55, CFB, CIDEC, CLEC9A, CLVS2, CMPK2, CNDP1, CNKSR2, CNPY1, CNTFR, CPS1, CSF1R, CST6, CXCL10, CYP17A1, CYP2E1, CYP2F1, DDB2, DDX25, DEPDC1, DEPDC1B, DERL3, DIO2, DIXDC1, DLX1, DSE, E2F7, EDA2R, ELOVL7, ENTR1, ERAP2, ERCC6L, ESM1, EVA1A, FAM169A, FLT3, FOXP2, G0S2, GAB3, GALNT14, GARNL3, GCG, GCKR, GCNA, GDF15, GDF6, GDNF, GHR, GHRL, GIP, GLDC, GML, GPR82, GPRC5A, GPRC5C, GPX2, GTPBP1, HAS2, HASPIN, HAUS6, HBA2, HBB, HBG2, HMMR, HOXB13, IFRD1, IL12B, IL17F, IL17RD, IL17RE, IL20, INHBA, INPP5J, ITM2B, IVL, KCNA3, KCNB1, KCNK5, KIF23, KIF2B, KIF4A, KIN, KLHL32, KLK15, KLRC1, KLRC3, L3MBTL3, LCN15, LMNB1, LPAR1, LRCH2, LRP4, LRRC8B, LYPD8, MAML1, MAP1A, MELK, MMP12, MPZL2, MSN, MT1E, MT1X, MT2A, MT4, MYOM3, MZB1, NAPSA, NDST3, NEK2, NEURL1, NIPAL2, NLGN4Y, NQO1, NRG1, NUDT1, OIP5, OLFM4, OSR2, OVGP1, OXCT1, OXT, P2RY12, PAK6, PAPPA, PCLAF, PDE6H, PHOSPHO1, PIK3CG, PKDREJ, PLK1, PLSCR4, PMAIP1, PMFBP1, PNOC, PPIL6, PRC1, PSD2, PSKH2, PTPN7, PTTG1, RAB1A, RAB30, RAB3A, RBM20, REG1A, RGCC, RGL2, RNASE12, RNASEH2A, RNF144B, S100A1, SCTR, SEC16B, SERPINA2, SGO2, SLAMF6, SLC15A2, SLC1A1, SLC39A4, SLC6A20, SLC6A8, SLC7A4, SLPI, SMC2, SMIM43, SP140, SPHKAP, SSTR2, STAP1, STYK1, SULT1B1, SULT1E1, SVBP, TCN1, TCOF1, TGIF1, THAP5, THEMIS2, THRSP, TLR10, TNFRSF17, TNFRSF1A, TNIP3, TOP2A, TREH, TTR, TYMS, VPREB3, VWC2L, WDR4, WDR48, WFDC2, WIPF3, ZBTB32, ZCCHC4, ZMAT3, ZNF235, ZNF470, ZNF597, ZNF831, ZSCAN4, ZWINT
Column: 12864_2015_2168_MOESM1_ESM.xls-Jejunum_6_7Gy_7d_vs_control-Unnamed_10

Genes (183): AADAC, ABO, ACHE, ADA, ADAMTS20, ADIPOQ, ALAS1, ALDH1A2, ALDH1L1, AQP10, ARRDC4, ASPA, ATG4A, BANK1, BARX2, BCL2A1, BEST2, BMP3, BMP7, C2CD4A, CCDC181, CCL20, CCL8, CCR7, CD79B, CD9, CDO1, CEBPE, CEP192, CFL2, CHGA, CHIC1, CIDEA, CIDEC, CMTR2, CRHR2, CRTC1, CRYGC, CTSE, CTSV, CXCR3, CXCR5, DDX20, DLK1, DMRTC1, DNAI1, DOC2A, EDA2R, EFHC1, EIF4EBP1, ELOVL7, ENDOD1, ENPP7, ENTPD3, ESM1, FABP6, FAM169A, FAU, FCER1A, FGD6, FLT3, GALNT14, GARNL3, GCNA, GDF15, GDNF, GHRL, GPI, GPRC5A, GPRC5C, GRB10, GUCA2A, GUCY1A1, HBA2, HBB, HELB, HOMER2, HPDL, HPSE, HSD11B2, HTRA4, IL10, IL20, IL5, KCNA3, KITLG, KLHL24, KLK15, KLK3, KLKB1, KLRC1, LDHA, LILRA1, LILRA3, LIPC, LRP4, LRRC24, LYPD8, MIA, MLKL, MMP12, MSN, MT1E, MT1X, MT2A, MT4, MYOM3, NAGA, NAPSA, NFKBIA, NKAPL, NLRP7, NOS2, NTRK2, NUDT1, OR10G9, OSR2, OXT, PAQR6, PCDH9, PDCD5, PER2, PHC1, PHGDH, PHOSPHO1, POPDC3, PRAMEF20, PRDX6, PRKCB, PRSS41, QPCT, RBM20, REN, RETN, RFX6, RGS6, RIMS2, RNASE12, RNF152, RNF186, S100A1, S100A4, S100G, SAMD9, SCTR, SERPINA2, SKA1, SLC1A1, SLC26A3, SLC30A10, SLC5A11, SLC6A20, SOAT1, SOX18, SRD5A1, SRPX, ST3GAL6, SUPV3L1, SYDE2, SYNE1, TCN1, THOC3, THRSP, TLR10, TLR9, TMEFF2, TMEM252, TMEM65, TNFRSF12A, TNFRSF13B, TNFRSF21, TP53I3, TPSB2, TRIB3, UGT3A1, WIF1, WWP1, XG, XPR1, ZNF19, ZNF347, ZNF438, ZP2
Column: 12864_2015_2168_MOESM1_ESM.xls-Jejunum_6_7Gy_12d_vs_control-Unnamed_10

Genes (291): A1CF, A2M, ABCC9, ABHD5, ACKR1, ACOT4, ACVR1C, ADA, ADAMTS5, ADGRD1, ADGRF1, AKAP7, AKR1C1, AKR1C4, ALDH1A2, ALDH1A3, ALDH1L2, AMIGO2, ANK2, ANXA3, APOBEC3H, APOE, AQP11, ARHGAP22, ARHGEF3, ARID5B, ARL4C, ART3, ARVCF, ATP2B1, B3GNT3, BAX, BMP7, BNC2, BOC, C3AR1, C7, CAMSAP2, CATSPERG, CAV2, CBR1, CCDC181, CCL18, CCL19, CCL2, CCL21, CCL3, CCL4L1, CCN1, CCNB1IP1, CCR1, CD14, CD276, CD44, CD83, CDH11, CDH5, CDKN1A, CES2, CFB, CH25H, CHI3L1, CHL1, CHP2, CIDEB, CIRBP, CLGN, CLIC2, CNDP1, COL12A1, COL14A1, CP, CPNE8, CPXM1, CST6, CTRB1, CTSK, CXCL1, CXCL12, CXCL2, CXCL8, CYB5A, CYP2D6, DAB2, DCN, DCP1B, DDB2, DDX60, DGAT2L6, DGKD, DNAJB7, DNASE2B, ECI1, EDA2R, EFS, EGR1, EGR2, EHHADH, ELOVL7, ENOX1, EPHB3, ETV5, EVA1A, F13A1, FABP1, FAM110B, FAM13B, FAS, FBN1, FBXO32, FERMT2, FGD6, FGF2, FHL1, FLOT2, FN1, FOXN2, FSTL1, FUT2, FXYD3, GABRP, GATA4, GDF15, GEM, GHRL, GIP, GJB3, GLYCTK, GNAO1, GPD1, GPR176, GPR68, GPRC5B, GPX2, GRB10, GREM1, GREM2, GSTA1, GUCA2A, GXYLT2, HAND2, HAPLN3, HBA2, HBB, HECTD2, HMGN3, HMOX1, HSPA2, IDH1, IER3, IFI16, IFITM1, IFITM3, IFT38, IL1R1, INPP5J, IRF6, ISG20, IVL, KCNMA1, KCNN3, KIF2B, KIRREL1, KLHDC1, KLK3, KRT26, LARGE2, LCN15, LCN2, LDOC1, LHFPL7, LILRA3, LMCD1, LPAR1, LYPD8, MAML2, MAP7, MAPK10, MCOLN3, MDM2, ME3, MGST1, MGST2, MID1, MMP12, MMP2, MOXD1, MT1X, MT2A, MX2, MZB1, NAGS, NAP1L2, NAP1L3, NAPSA, NDN, NDNF, NEDD4, NLGN2, NOD2, NUPR1, OLFM4, ONECUT2, ORAI2, OXT, PAPPA, PCDH12, PCDH7, PCDH9, PCDHB16, PCK2, PDLIM4, PHLDB2, PKD2L2, PLAU, PLEKHG2, PLK2, PLTP, POSTN, PROS1, PSD2, PTPRZ1, PYY, RAB30, RBMS2, RBMS3, RBP2, RCN1, RCVRN, RDH16, RECK, RGMA, RGS1, RIN1, RNF186, RPF2, RPS27L, S100G, SERPINA2, SERPINB11, SERPINE2, SERPING1, SFRP1, SLC12A4, SLC16A10, SLC25A37, SLC26A2, SLC2A4, SLC30A10, SLC39A4, SLC5A11, SLC6A20, SLC6A8, SLC9A2, SLC9A9, SPACA4, ST6GALNAC5, STEAP1, SUCLG2, SULF2, SYNE1, TESC, TFPI, TGFB3, TGFBR3, TIMP1, TKFC, TLE1, TLR4, TMEM108, TMEM47, TMEM65, TMTC2, TNFAIP6, TNFRSF10D, TNFRSF11B, TPST1, TRIB3, TRIM22, TRPC3, TYMS, UNC93A, VANGL2, VCAM1, VCAN, VEGFD, VIP, VLDLR, VSTM4, WIF1, ZMAT3
Column: 12864_2015_2168_MOESM1_ESM.xls-Jejunum_7_4Gy_4d_vs_control-Unnamed_11

Genes (195): ABHD5, ACAD9, ADCY9, ADGRG1, ALDH1A2, ANPEP, APOBEC3H, ARHGAP11A, ARHGAP21, AURKA, B3GNT3, BCL2L11, C2CD2L, CCDC181, CCDC34, CCL2, CCNA2, CCNB1, CCNB1IP1, CCNO, CCR9, CCSER2, CD244, CD44, CD74, CDC25C, CDHR5, CDK1, CENPA, CENPE, CENPM, CENPW, CEP55, CHGA, CHST2, CIDEB, CIDEC, CLEC4E, CLEC9A, CNDP1, CPS1, CSF1R, CXCL14, CXCR5, CYP2C18, CYP3A43, CYP3A5, DDB2, DENND5B, DIXDC1, DLGAP5, DNAJB7, DPEP1, E2F7, EDA2R, EFHB, ENPP7, ENTPD7, ENTR1, ERO1A, EVA1A, EXTL1, EZR, FAM169A, FERMT1, FGD6, FLVCR1, FMO5, FOXP2, G0S2, GDF15, GPRC5A, GTPBP1, HBA2, HBB, HBG2, HKDC1, HMMR, HMOX1, HNRNPA1, HPCAL1, HSF1, IFITM1, IFRD1, IFT38, IL17RE, IL5, INPP5J, ISG20, ITGB3BP, IVL, KCNK5, KDM6B, KIF23, KIF2B, KIF4A, KITLG, KRAS, LAMB3, LDHC, LEF1, LGALSL, LMO7, LRRC8B, LRRCC1, MAML1, MAP1A, MDM2, ME1, MLKL, MNS1, MSN, MT1E, MT1X, MT2A, MT4, MXD1, NCAPD2, NEDD9, NEK2, NEURL1, NLRP7, NUDT6, NUF2, OIP5, OXCT1, OXT, P2RY2, PAK6, PBK, PCLAF, PER2, PHOSPHO1, PLK1, PLK2, PMFBP1, POLL, PPARGC1A, PPP4R1, PRC1, PROC, PTTG1, RAB30, RACGAP1, RBM20, REG1A, RFC3, RGCC, RGL2, RHOF, RORC, SCTR, SEC31B, SERPINA2, SGO2, SLC15A1, SLC15A2, SLC20A1, SLC2A2, SLC30A10, SLC38A11, SLC39A4, SLC6A4, SLC6A8, SLC9A2, SMC2, SOAT2, SP140, SPA17, SPC25, SPIRE2, SPON2, STMN1, SUCO, SVBP, TEX9, THAP5, TMEM150B, TOP2A, TPM2, TPM3, TREH, TRIM17, TTC8, TTR, TUSC3, TYMS, UBE2C, UGT2B15, VEGFA, VMO1, WDR4, ZCCHC4, ZNF235, ZWINT
Column: 12864_2015_2168_MOESM1_ESM.xls-Jejunum_7_4Gy_7d_vs_control-Unnamed_11

Genes (214): ABCC5, ACP4, ADA, ADAMTS20, ADGRG1, ADH6, AGT, AKAP14, ALDH1A2, ANKRD29, AOX1, APOBEC3D, AQP7, ATF3, BAG2, BCAS4, BCHE, BCL2L11, BCL2L14, BEST2, BMP7, BORCS5, BTK, CCL8, CCNB1, CCNB1IP1, CCNO, CCR1, CD244, CDK1, CEACAM5, CEP89, CGREF1, CHGA, CHN1, CHST2, CIDEC, CPA3, CRLF1, CRTC1, CSF1R, CSNK1E, CXCL10, CXCR5, CYP1A1, CYP2F1, DAPK2, DDX20, DLK1, DNAI1, DNLZ, DRC5, DYNC1I1, EDA2R, ELOVL7, ERAP2, ESAM, EXOSC7, F10, FABP6, FAM169A, FAR2, FAU, FCER1A, FCMR, FGF11, FOXP2, GABRP, GALNT14, GBP2, GJB6, GNAZ, GP2, GPR183, GPRC5A, GUCY1A1, H2BC11, HACD1, HBA2, HBB, HDC, HHEX, HLF, HS3ST5, HYCC1, IFITM1, IFRD1, IFT38, IGFBP7, IL17RE, INHBA, ITGB8, IVL, KCNJ1, KDR, KIF2B, KIF9, KITLG, KLHL2, KLK3, KRT26, KRT36, LILRA3, LONRF2, LPAR1, LRAT, LRP2BP, LRRTM4, LYG1, MAB21L1, MAML1, MAP1A, MAST1, MDH1B, ME1, MELK, MMP12, MSN, MT1E, MT1X, MT2A, MT4, MUC15, MX1, MZB1, NAP1L3, NDUFAF5, NEK10, NKAPL, NLGN4Y, NLRP2, NOS2, NR0B1, NR0B2, NT5C3A, ONECUT2, P2RY2, PAEP, PCDH9, PCLAF, PDE8B, PDZD4, PER2, PF4V1, PHGDH, PHOSPHO1, PLA2G7, PLK1, PNO1, PRKCB, PROC, PSD2, RABL6, RADIL, RAI14, RAMP3, RAPGEF4, RASGRP2, RBM23, RGCC, RGL2, RGN, RHOF, RIT2, RNASE10, RORC, RRAGB, S100A8, SCGB1C1, SEC22C, SERPINA2, SGCA, SGO2, SKA1, SLC16A9, SLC1A1, SLC30A10, SLC39A4, SLC51B, SLC6A4, SNRK, SOAT1, SPA17, SPTY2D1, STMN1, SVBP, SYT4, TCEA3, THRB, TLN2, TMEM260, TNFRSF21, TNIP3, TNNI3, TPM2, TPSB2, TRIM17, TTR, TYMS, UBE2C, UNC93A, VEPH1, VKORC1L1, WDR4, WNT2, WNT3, ZCCHC4, ZKSCAN3, ZMYND15, ZNF19, ZNF287, ZNF436, ZNF467, ZNF527
Column: 12864_2015_2168_MOESM1_ESM.xls-Jejunum_7_4Gy_12d_vs_control-Unnamed_10

Genes (110): ACKR1, ADRB3, ALDH1A2, ANXA3, APOBEC3H, ARHGDIG, B3GALNT1, BAX, BDNF, BMP7, BTLA, C7, CARD9, CASP7, CCL19, CCL2, CCL21, CCNO, CCR9, CH25H, CHRDL2, CLCA1, CLIC6, CLTRN, CNDP1, CPB2, CSN2, CST6, CXCR5, CYP1A1, CYS1, DDB2, EDA2R, EGR1, ENC1, EPHB3, ESM1, FAM13B, FAS, FGFBP1, FLT3, FMO3, FOSB, FUT2, GABRB3, GCSAM, GDF15, GDF3, GKN2, GPR15, GPR18, HBA2, HBB, HBG2, HGF, HMGCS2, HSDL2, HSPA4L, IKZF3, IL1RAP, IL1RAPL1, IL9R, IRX4, KCNJ16, KLF11, KRT20, LCN15, LCT, LRP4, LYVE1, MCOLN3, MDM2, MMP2, MMP25, MT1E, MT1X, MT2A, MT4, NELL2, NKIRAS1, OR51E2, PAPPA, PDK4, PHLDB2, PIK3R6, PLK2, PSD2, PYDC2, RAB1A, RGS11, RPS27L, SCD, SERPINA2, SERPINB5, SH2D1A, SHMT1, SLAMF6, SLC22A16, SLC44A5, SPACA4, SULF2, TLR10, TMEM108, TMEM132A, TNNI3, TRAP1, TYMS, VIL1, VPREB3, ZMAT3
Column: 12864_2015_2168_MOESM1_ESM.xls-Ileum_6_7Gy_4d_vs_control-Unnamed_11

Genes (101): ADRA2A, ANKRD44, ANXA9, APBB1IP, ARHGAP25, ARHGDIB, ARHGDIG, ASIC2, BCL2A1, BTK, BTLA, CARD9, CCDC144A, CCL19, CCR9, CD101, CD27, CLEC9A, CNDP1, CORO1A, CPB2, CPS1, CST6, CST7, CYP2F1, DDB2, DEPDC1B, EDA2R, FCER1A, FCMR, FGFBP2, FLT3, GAPT, GDF15, GPR15, GPR174, GPR18, H1-1, H1-5, H2BC11, HBA2, HBB, HBG2, HCLS1, HESX1, IDO1, IKZF3, ITGA4, ITGAL, KCNB1, KIR3DL1, KLHL6, KLKB1, LCN15, LCT, LPXN, LRG1, LRIT3, LRRK2, MMP25, MT1E, MT1X, MT2A, MT4, MTHFD2L, MYO1F, NAPSA, NELL2, OLFM4, P2RY10, PAPPA, PAQR5, PGR, PIK3R6, RAC2, RBP5, REG1A, RHOH, RNASEH2A, SAMSN1, SERPINA2, SERPINB5, SERPINE1, SIRPG, SLA, SLAMF6, SLC19A3, SLC1A1, SLC6A3, SPINK5, ST8SIA4, SULT1B1, TARP, TBC1D10C, TLR10, TMEM156, TOX2, TRAF3IP3, TRDN, WIPF3, ZNF831
Column: 12864_2015_2168_MOESM1_ESM.xls-Ileum_6_7Gy_7d_vs_control-Unnamed_11

Genes (224): ACSBG2, ACSL1, ACSL4, ADA, ADAMTS20, ADGRG2, ADRA2A, AGAP1, AKR1D1, ALOX12, AMZ1, ANKRD44, ANKRD60, ASB4, ASIC2, ATP1A4, BANK1, BCL2A1, BEST2, BRCA1, C4BPA, CALB1, CALCR, CARD9, CATSPERG, CCDC102B, CCDC54, CCNO, CCR7, CCR9, CD1E, CD27, CDYL2, CEBPE, CELA2B, CLEC3A, CLRN1, CNTN1, COL4A4, COL6A3, CORO1A, CR1, CRTC1, CSN3, CSPG5, CXCL11, CXCR5, CYP3A43, DEFB119, DHRS13, DMRTC2, DNAI1, DOC2A, DYDC1, EDA2R, EGR1, ELOVL2, EN2, ESM1, F2, FAF1, FAM163B, FAM168A, FAU, FCER1A, FCGR1A, FETUB, FGF10, FGFBP2, FLT3, FMO3, FOXN1, FOXR1, FXN, GABRQ, GALNT15, GAPT, GBP2, GDF15, GPATCH4, GPIHBP1, GPR15, GPR179, GPR18, GPR63, GPR68, GPRC6A, GPX5, GREB1, GUCY1A1, HAUS1, HBA2, HBB, HMGCLL1, HNRNPA1, HOMER2, HP, HTR2C, ICOS, IDO1, IHO1, IKZF3, IL18R1, IL1RAPL1, IPCEF1, IRX4, ITGA4, IZUMO1, KCNS3, KLHL6, KLK15, KLK3, KLRC1, LACRT, LAT2, LCN15, LCP1, LGALS14, LHX9, LILRB4, LMO3, LMOD3, LRRC24, LTB, MAPK8IP1, MAPT, MCOLN2, MMP25, MOG, MSN, MT1X, MYO1F, MYO3B, MYOT, NAPSA, NDST4, NKAPL, NKX2-1, NOD2, NPC1L1, NRP2, NSUN5, NUAK1, OR14J1, OR4B1, OR4F3, OR5K1, OR5V1, P2RX2, P2RY10, P2RY12, PAPPA, PAX6, PCDHB1, PCYT1B, PDC, PDCD5, PDE11A, PDE7A, PDK4, PF4, PIK3CG, PIK3R6, PKDREJ, PLAT, PNO1, POLK, POPDC3, PRKCB, PRSS12, PRSS35, PSG2, QPCT, QRICH2, RFX4, RGS6, RGS7BP, RHOBTB2, RNF144B, RNF151, S100A4, S100A8, SAA4, SAMSN1, SCTR, SDR16C5, SEMA5A, SEMA7A, SERPINA2, SERPINB12, SET, SH3GL3, SLAMF6, SLC19A3, SLC35F3, SLC37A2, SLC44A5, SOAT1, TACR3, TBC1D10C, THRSP, THSD1, TKTL1, TLR10, TMEM108, TMX4, TNFRSF13B, TNFSF8, TOX2, TRAF3IP3, TSNARE1, TSSK1B, TYR, UGT2B4, UGT3A1, UNC13D, VPREB3, WDFY4, ZNF337, ZNF438, ZNF662, ZNF831, ZPBP, ZPBP2
Column: 12864_2015_2168_MOESM1_ESM.xls-Ileum_6_7Gy_12d_vs_control-Unnamed_10

Genes (312): A2M, ACAT1, ACKR1, ADCY1, ADGRF1, ADGRF4, ADH1A, AGR2, AKAP14, ALDH1A2, ALDH1L2, ANK2, ANXA3, ANXA9, APBB2, APOBEC3H, APOE, ARHGDIG, ARID5B, ARMCX4, ASPA, BAALC, BANK1, BAX, BBS12, BCL2L14, BMP3, BMP7, BNC2, BOLA3, BTG3, BTLA, BTNL3, C1QTNF1, C1QTNF8, C7, CA12, CASP7, CATSPER4, CATSPERG, CCL19, CCL2, CCL21, CCN2, CCNO, CCR9, CD109, CD14, CD1C, CD79B, CD93, CES2, CGB8, CH25H, CHGA, CHGB, CHP2, CHRNA7, CLCA1, CLCA2, CLEC9A, CLIC6, CLTRN, CMBL, CNDP1, CNKSR2, CNTN1, COL1A1, COL3A1, COPZ2, CP, CPB2, CPEB1, CPXM1, CR1, CRLF1, CSGALNACT1, CST6, CXCL1, CXCL10, CXCL11, CXCL12, CXCL3, CXCL8, CXCR5, CYB5A, DAAM2, DCN, DDB2, DEFB116, DGKA, DGKB, DKK1, DKK3, DMBT1, DNAI1, DNASE2B, ECI2, EDA2R, EGR1, ENC1, EPHB3, ETV4, EXPH5, FABP1, FAM13B, FAS, FBN1, FBXO32, FCGR1A, FGF2, FGFBP1, FGFBP2, FIBIN, FLT3, FN1, FUT2, GABRB3, GABRP, GALNT17, GARNL3, GCNA, GCNT1, GDF15, GEM, GNAO1, GPD1, GPM6B, GPR176, GREM1, GTF2E1, HBA2, HBB, HBG2, HESX1, HGF, HMGCS1, HMGCS2, HNF1B, HSDL2, HSPA4L, IER3, IFI16, IFITM3, IKZF3, IL1R1, IMPDH1, INHBB, INPP5J, IRF6, IRX4, ITGB1BP2, ITPKA, KCNB1, KCNJ3, KIF12, KLF11, KLF5, KRT20, KRTAP3-1, LARGE2, LCN15, LCT, LEF1, LGALS7, LHFPL7, LINS1, LRP4, LRP8, LRRC49, LRRC8B, LUM, LYPD8, MAP4K4, MAPK11, MAPT, MCOLN3, MDM2, ME2, ME3, MEIS1, MGST1, MMP16, MMP2, MMP25, MOGAT2, MS4A1, MS4A7, MSMO1, MT-CO1, MT-ND6, MT1X, MTHFD2L, MYC, MYH1, MYL5, MYO1A, NAGS, NAPSA, NDN, NEFL, NEFM, NELL2, NFIC, NKIRAS1, NLRC4, NR5A2, NRP2, NUDT16, NXNL1, OLFM4, OLFML2B, OXT, P3H2, PACSIN3, PADI4, PAPPA, PCDH12, PCDH7, PCDHB15, PCDHB16, PCDHB7, PCK2, PDE6A, PDK4, PDZK1, PHLDB2, PLAU, PLEKHG2, PLK2, PLTP, PON3, PRR15, PRR15L, PSD2, PSMB9, PTH1R, PTPN14, PTX3, PYGO1, RAPGEFL1, RBMS2, RBMS3, RECK, RPF2, RPS27L, S100A9, SCAPER, SCML4, SCTR, SELE, SERPINA2, SERPINA7, SERPINB5, SERPINE1, SERPINE2, SFRP4, SHMT1, SLAMF6, SLC12A4, SLC16A1, SLC17A8, SLC26A2, SLC2A2, SLC2A4, SMTNL2, SNAI1, SNAP91, SNRPN, SNX32, SP140, SPACA4, SPINK5, SPON1, STARD4, STBD1, STEAP1, STEAP4, SULF2, TAC1, TAFA1, TCEA3, TDRD1, TGFBR3, THBS1, THRSP, TLR10, TLR3, TM4SF1, TMEM108, TNNI3, TOR1AIP2, TPBG, TPST1, TREM2, TRIM22, TRIM36, TRPC1, TRPM6, TXNIP, TYMS, UAP1, UTP15, VCAN, VIL1, VPREB3, VSIG4, VSTM2A, VSTM4, WLS, XKR6, ZMAT3
Column: 12864_2015_2168_MOESM1_ESM.xls-Ileum_7_4Gy_4d_vs_control-Unnamed_11

Genes (127): ADA, ADRA2A, ANKRD44, ANXA9, APOBEC3G, ARHGAP25, ARHGDIB, ASIC2, BCL2A1, BMP7, BTLA, CABYR, CARD9, CCDC83, CCNO, CCR7, CCR9, CD101, CD27, CD52, CD79B, CDYL2, CLCA2, CLEC9A, CLIC6, CORO1A, CPS1, CR1, CST6, CXCL11, CXCR5, DDB2, EDA2R, EOMES, FAM169A, FCER1A, FCMR, FETUB, FLRT3, FLT3, FYB1, GAPT, GCSAM, GDF15, GPR15, GPR174, GPR18, GPR183, GPRC5A, HBA2, HBB, HBG2, HCLS1, HSDL2, ICOS, IDO1, IKZF3, IL16, IL1RAPL2, IL21R, IPCEF1, IRX4, ISG20, ITGA4, ITGAL, ITK, ITM2B, JAML, KLHL6, KLRD1, LACRT, LAT2, LCK, LCN15, LCP1, LCT, LECT2, LRRC49, MMP25, MSN, MT-ND6, MT1E, MT1X, MT2A, MT4, MTHFD2L, MYO1F, MYOM3, NELL2, P2RY10, PAGE3, PER2, PHOSPHO1, PRKCB, PTGDR2, RAC2, RDM1, RHOH, SAMSN1, SCTR, SEMA7A, SERPINA2, SERPINB5, SH2D1A, SH2D4B, SIRPG, SLA, SLAMF6, SLC2A2, SLC35F3, SLC6A19, SP140, ST8SIA4, TAGAP, TARP, TBC1D10C, THRSP, TLR10, TPD52L1, TRAF3IP3, TREM2, TRPM6, TYMS, UNC13D, VPREB3, VSTM2A, ZBTB32
Column: 12864_2015_2168_MOESM1_ESM.xls-Ileum_7_4Gy_7d_vs_control-Unnamed_11

Genes (199): ABCA7, ACAT1, ADRA2A, AHSG, ANKRD28, ANKRD44, APBB1IP, ARHGDIG, ASIC2, BCL2A1, BCL2L14, BEND6, BEST2, BHMT, BORCS5, BTK, C2CD3, C5AR2, CARD9, CATSPERG, CCDC146, CCL2, CCR6, CCR9, CD1D, CEBPE, CHGA, CLTCL1, CMYA5, CNDP1, COL6A3, CR1, CRTC1, CSGALNACT1, CX3CR1, CXCL10, CXCL11, CXCR5, CYP1A1, CYP26A1, CYP2F1, CYP7A1, CYSLTR2, DEFB128, DHRS13, DLK1, DNAI1, EDA2R, EDN2, EIF1AX, ENPP3, ESM1, FAU, FCER1A, FCMR, FGFBP1, FLT3, FOSB, FOXR1, GABBR2, GABRP, GAPT, GATA3, GBP2, GCNA, GDF15, GLS, GNA14, GP2, GPR15, GPR174, GUCY1A1, H2BC11, HBB, HECTD2, HHIP, HOXB8, HSDL2, ICOS, IDO2, IFFO1, IFIT2, IFIT3, IKZF3, IL17RD, IL18R1, IL20, IL33R, INHBA, IPCEF1, ITGA4, KCNJ16, KDR, KIF3C, KLHL40, KLHL6, KLK3, KLRC1, KLRC3, KRT40, LGALS8, LRAT, LRRC8B, MAPK8IP1, MCOLN3, MLC1, MMP1, MMP25, MPP7, MT1E, MT1X, MT2A, MT4, MTARC1, MTHFD2L, MYO1F, MYO3B, NAPSA, NCF2, NKAPL, NOCT, NOD2, NPY1R, NR1I3, NRG1, NSG1, NTRK1, NUP210L, OASL, OPN3, OTX2, P2RX2, P2RY10, PAEP, PAH, PAQR8, PDK4, PER2, PF4, PFKFB1, PHOSPHO1, PIK3R6, PLA2G7, PML, PRAMEF20, PRKACB, PRKCB, PRPH2, PRSS35, RAC2, RBM20, RGCC, RPRML, RXFP1, S100A4, S100A8, SAMD4A, SCEL, SCG3, SCTR, SEMA3D, SEMA7A, SLA, SLAMF6, SLC1A1, SLC1A3, SLC39A10, SLC44A5, SMR3A, SNX20, SOAT1, SP8, SPATA2L, STARD6, TAGAP, TBC1D10C, TDRD12, TENT5D, THAP5, THRSP, TLR10, TLR3, TMC2, TMC3, TNFRSF17, TOX2, TRIM17, TRPM6, TTC23L, TYMP, TYRP1, UNC13D, VPREB3, VWC2L, WDFY4, ZCCHC4, ZNF235, ZNF619, ZNF831
Column: 12864_2015_2168_MOESM1_ESM.xls-Ileum_7_4Gy_12d_vs_control-Unnamed_10

Paper: PMC4654820 (part 1 of 2)
